Paper: PMC11040902
Gene lists read by software from the paper's tables and supplementary files (Rummagene). Names were converted to human gene symbols, whatever the organism studied; row order is not kept.

Column: 40246_2024_Article_607.nxml-Table_2-Gene
Genes (12): CD226 CDC42BPB CFD CORIN KAT2B KLRD1 LEAP2 LMCD1 PRSS36 THRA TNFSF12 TNFSF13

Column: 40246_2024_607_MOESM1_ESM.xlsx-Table_S1-Gene; 40246_2024_607_MOESM1_ESM.xlsx-Table_S2-Gene; 40246_2024_607_MOESM1_ESM.xlsx-Table_S3-Gene; 40246_2024_607_MOESM1_ESM.xlsx-Table_S4-Gene; 40246_2024_607_MOESM1_ESM.xlsx-Table_S5-Gene; and 1 more
Genes (13): CCR2 CD226 CDC42BPB CFD CORIN KAT2B KLRD1 LEAP2 LMCD1 PRSS36 THRA TNFSF12 TNFSF13

Column: 40246_2024_607_MOESM1_ESM.xlsx-Table_S7-Exposure
Genes (7): CD226 CDC42BPB CFD KLRD1 THRA TNFSF12 TNFSF13
